Paper: PMC8068315
Gene lists read by software from the paper's tables and supplementary files (Rummagene). Names were converted to human gene symbols, whatever the organism studied; row order is not kept.

Column: NIHMS1689264-supplement-2.xlsx-Screen_1-Gene_ID; NIHMS1689264-supplement-2.xlsx-Screen_2-Gene
Caption: of 7,649 shRNAs targeting 817 genes encoding annotated protein and lipid kinases and phosphatases (**Table S1**)
Genes (806): AAK1, ABL1, ABL2, ACP1, ACVR1, ACVR1B, ACVR1C, ACVR2A, ACVR2B, ACVRL1, ADCK1, ADCK2, ADCK5, AKT1, AKT2, AKT3, ALK, ALPK1, ALPK2, ALPK3, AMHR2, ANKK1, ANKRD28, ARAF, ATM, ATR, AURKA, AURKB, AURKC, AXL, BCKDK, BCR, BLK, BMP2K, BMPR1A, BMPR1B, BMPR2, BMX, BPNT1, BRAF, BRD2, BRD3, BRD4, BRDT, BRSK1, BRSK2, BTK, BUB1, BUB1B, CAMK1, CAMK1D, CAMK1G, CAMK2A, CAMK2B, CAMK2D, CAMK2G, CAMK4, CAMKK1, CAMKK2, CAMKV, CASK, CDC14A, CDC14B, CDC25A, CDC25B, CDC25C, CDC42BPA, CDC42BPB, CDC42BPG, CDC7, CDCA2, CDK1, CDK10, CDK11A, CDK12, CDK13, CDK14, CDK15, CDK16, CDK17, CDK18, CDK19, CDK2, CDK20, CDK3, CDK4, CDK5, CDK6, CDK7, CDK8, CDK9, CDKL1, CDKL2, CDKL3, CDKL4, CDKL5, CDKN3, CERK, CERKL, CHEK1, CHEK2, CHUK, CILK1, CIT, CLK1, CLK2, CLK3, CLK4, COQ8A, COQ8B, CSF1R, CSK, CSNK1A1, CSNK1A1L, CSNK1D, CSNK1E, CSNK1G1, CSNK1G2, CSNK1G3, CSNK2A1, CSNK2A2, CTDNEP1, CTDP1, CTDSP1, CTDSP2, CTDSPL, CTDSPL2, DAPK1, DAPK2, DAPK3, DCLK1, DCLK2, DCLK3, DDR1, DDR2, DGKA, DGKB, DGKE, DGKG, DGKQ, DGKZ, DMPK, DNAJC6, DSTYK, DUSP1, DUSP10, DUSP11, DUSP12, DUSP14, DUSP15, DUSP16, DUSP18, DUSP19, DUSP2, DUSP21, DUSP22, DUSP23, DUSP26, DUSP28, DUSP29, DUSP3, DUSP4, DUSP5, DUSP6, DUSP7, DUSP8, DUSP9, DYRK1A, DYRK1B, DYRK2, DYRK3, DYRK4, EEF2K, EGFR, EIF2AK1, EIF2AK2, EIF2AK3, EIF2AK4, EPHA1, EPHA10, EPHA2, EPHA3, EPHA4, EPHA5, EPHA6, EPHA7, EPHA8, EPHB1, EPHB2, EPHB3, EPHB4, EPHB6, EPM2A, ERBB2, ERBB3, ERBB4, ERN1, ERN2, EYA1, EYA2, EYA3, EYA4, FAM20A, FAM20B, FAM20C, FAN1, FASTK, FER, FES, FGFR1, FGFR2, FGFR3, FGFR4, FGR, FIG4, FJX1, FLT1, FLT3, FLT4, FRK, FYN, GAK, GASK1A, GASK1B, GRK1, GRK2, GRK3, GRK4, GRK5, GRK6, GRK7, GSK3A, GSK3B, GUCY2C, GUCY2D, GUCY2F, HASPIN, HCK, HIPK1, HIPK2, HIPK3, HIPK4, HSPB8, HUNK, IGF1R, IKBKB, IKBKE, ILK, ILKAP, INPP4A, INPP4B, INPP5A, INPP5B, INPP5D, INPP5E, INPP5F, INPP5J, INPP5K, INPPL1, INSR, INSRR, IRAK1, IRAK2, IRAK3, IRAK4, ITK, JAK1, JAK2, JAK3, KALRN, KDR, KIT, KSR1, KSR2, LATS1, LATS2, LCK, LIMK1, LIMK2, LMTK1, LMTK2, LMTK3, LPIN1, LPIN2, LPIN3, LRRK1, LRRK2, LTK, LYN, MAK, MAP2K1, MAP2K2, MAP2K3, MAP2K4, MAP2K5, MAP2K6, MAP2K7, MAP3K1, MAP3K10, MAP3K11, MAP3K12, MAP3K13, MAP3K14, MAP3K15, MAP3K19, MAP3K2, MAP3K20, MAP3K3, MAP3K4, MAP3K5, MAP3K6, MAP3K7, MAP3K8, MAP3K9, MAP4K1, MAP4K2, MAP4K3, MAP4K4, MAP4K5, MAPK1, MAPK10, MAPK11, MAPK12, MAPK13, MAPK14, MAPK15, MAPK3, MAPK4, MAPK6, MAPK7, MAPK8, MAPK9, MAPKAPK2, MAPKAPK3, MAPKAPK5, MARK1, MARK2, MARK3, MARK4, MAST1, MAST2, MAST3, MAST4, MASTL, MATK, MELK, MERTK, MET, MINK1, MINPP1, MKNK1, MKNK2, MLKL, MOS, MST1R, MTM1, MTMR1, MTMR10, MTMR11, MTMR12, MTMR14, MTMR2, MTMR3, MTMR4, MTMR6, MTMR7, MTMR8, MTMR9, MTOR, MUSK, MYLK, MYLK2, MYLK3, MYLK4, MYO3A, MYO3B, NEK1, NEK10, NEK11, NEK2, NEK3, NEK4, NEK5, NEK6, NEK7, NEK8, NEK9, NIM1K, NLK, NME1, NME2, NME3, NME4, NME5, NME6, NME7, NME8, NME9, NPR1, NPR2, NRBP1, NRBP2, NRK, NTRK1, NTRK2, NTRK3, NUAK1, NUAK2, OBSCN, OCRL, OXSR1, PAK1, PAK2, PAK3, PAK4, PAK5, PAK6, PASK, PBK, PDGFRA, PDGFRB, PDIK1L, PDK1, PDK2, PDK3, PDK4, PDP1, PDP2, PDPK1, PEAK1, PHKG1, PHKG2, PHLPP1, PHLPP2, PHPT1, PI4K2A, PI4K2B, PI4KA, PI4KB, PIK3C2A, PIK3C2B, PIK3C2G, PIK3C3, PIK3CA, PIK3CB, PIK3CD, PIK3CG, PIK3R1, PIK3R2, PIK3R3, PIK3R4, PIK3R5, PIK3R6, PIKFYVE, PIM1, PIM2, PIM3, PINK1, PIP4K2A, PIP4K2B, PIP4K2C, PIP5K1A, PIP5K1B, PIP5K1C, PIP5KL1, PKDCC, PKMYT1, PKN1, PKN2, PKN3, PLK1, PLK2, PLK3, PLK4, PLPP1, PLPP2, PLPP3, PLPP4, PLPP5, PLPP6, PLPP7, PLPPR2, PLPPR3, PLPPR4, PLPPR5, PNCK, POMK, PPEF1, PPEF2, PPM1A, PPM1B, PPM1D, PPM1E, PPM1F, PPM1G, PPM1H, PPM1J, PPM1K, PPM1L, PPM1M, PPM1N, PPP1CA, PPP1CB, PPP1CC, PPP1R10, PPP1R11, PPP1R12A, PPP1R12B, PPP1R12C, PPP1R13B, PPP1R13L, PPP1R14A, PPP1R14B, PPP1R14C, PPP1R14D, PPP1R15A, PPP1R15B, PPP1R16A, PPP1R16B, PPP1R17, PPP1R18, PPP1R1A, PPP1R1B, PPP1R1C, PPP1R2, PPP1R21, PPP1R26, PPP1R35, PPP1R36, PPP1R3A, PPP1R3B, PPP1R3C, PPP1R3D, PPP1R3E, PPP1R3F, PPP1R3G, PPP1R42, PPP1R7, PPP1R8, PPP1R9A, PPP1R9B, PPP2CA, PPP2CB, PPP2R1A, PPP2R1B, PPP2R2A, PPP2R2B, PPP2R2C, PPP2R2D, PPP2R3A, PPP2R3B, PPP2R3C, PPP2R5A, PPP2R5B, PPP2R5C, PPP2R5D, PPP2R5E, PPP3CA, PPP3CB, PPP3CC, PPP3R1, PPP3R2, PPP4C, PPP4R1, PPP4R2, PPP4R4, PPP5C, PPP6C, PPP6R1, PPP6R2, PPP6R3, PPTC7, PRAG1, PRKAA1, PRKAA2, PRKACA, PRKACB, PRKACG, PRKCA, PRKCB, PRKCD, PRKCE, PRKCG, PRKCH, PRKCI, PRKCQ, PRKCZ, PRKD1, PRKD2, PRKD3, PRKDC, PRKG1, PRKG2, PRKX, PRP4K, PSKH1, PSKH2, PSPH, PTEN, PTK2, PTK2B, PTK6, PTK7, PTP4A1, PTP4A2, PTP4A3, PTPA, PTPDC1, PTPMT1, PTPN1, PTPN11, PTPN12, PTPN13, PTPN14, PTPN18, PTPN2, PTPN20, PTPN21, PTPN22, PTPN23, PTPN3, PTPN4, PTPN5, PTPN6, PTPN7, PTPN9, PTPRA, PTPRB, PTPRC, PTPRD, PTPRE, PTPRF, PTPRG, PTPRH, PTPRJ, PTPRK, PTPRM, PTPRN, PTPRN2, PTPRO, PTPRQ, PTPRR, PTPRS, PTPRT, PTPRU, PTPRZ1, PXK, RAF1, RET, RIOK1, RIOK2, RIOK3, RIPK1, RIPK2, RIPK3, RIPK4, RNASEL, RNGTT, ROCK1, ROCK2, ROR1, ROR2, ROS1, RPAP2, RPS6KA1, RPS6KA2, RPS6KA3, RPS6KA4, RPS6KA5, RPS6KA6, RPS6KB1, RPS6KB2, RPS6KC1, RPS6KL1, RSKR, RYK, SACM1L, SAXO4, SBF1, SBF2, SBK1, SBK2, SCYL1, SCYL2, SCYL3, SGK1, SGK2, SGK3, SGPP1, SGPP2, SIK1, SIK2, SIK3, SLK, SMG1, SNRK, SPHK1, SPHK2, SRC, SRMS, SRPK1, SRPK2, SRPK3, SSH1, SSH2, SSH3, SSU72, STK10, STK11, STK16, STK17A, STK17B, STK24, STK25, STK26, STK3, STK31, STK32A, STK32B, STK32C, STK33, STK35, STK36, STK38, STK38L, STK39, STK4, STK40, STKLD1, STRADA, STRADB, STRN, STRN3, STRN4, STYK1, STYX, STYXL1, SYK, SYNJ1, SYNJ2, TAF1, TAF1L, TAOK1, TAOK2, TAOK3, TBCK, TBK1, TEC, TEK, TESK1, TESK2, TEX14, TGFBR1, TGFBR2, TIE1, TLK1, TLK2, TNIK, TNK1, TNK2, TNNI3K, TNS1, TNS2, TP53RK, TPTE, TPTE2, TRIB1, TRIB2, TRIB3, TRIM24, TRIM28, TRIM33, TRIO, TRPM6, TRPM7, TRRAP, TSSK1B, TSSK2, TSSK3, TSSK4, TSSK6, TTBK1, TTBK2, TTK, TTN, TXK, TYK2, TYRO3, UBLCP1, UHMK1, ULK1, ULK2, ULK3, ULK4, VPS29, VRK1, VRK2, VRK3, WEE1, WHR1, WNK1, WNK2, WNK3, WNK4, YES1, ZAP70

Column: NIHMS1689264-supplement-3.xlsx-1_NoDrug_Up-Gene
Caption: the two screens and scored within the top 20 genes under all drug conditions (**Table S2**)
Genes (49): ACP1, BCR, BRAF, BUB1B, CDK2, CERK, COQ8A, CTDNEP1, CTDSPL2, EPHA7, EPHB1, ERBB2, ERBB3, FLT3, HCK, HIPK2, INPP5F, LTK, MAP3K13, MAP3K4, MYO3B, NEK2, NEK8, NME6, NRBP2, NUAK2, PIK3C2B, PLK1, PLPPR2, PPM1D, PPP1R17, PPP1R21, PPP1R36, PPP1R7, PPP2R1A, PPP5C, PPP6R3, PRKACG, PTK6, PTK7, PTPMT1, PTPN20, PTPN9, PTPRZ1, RIOK2, SMG1, SSU72, TRRAP, WHR1

Column: NIHMS1689264-supplement-3.xlsx-1_NoDrug_Down-Gene
Caption: the two screens and scored within the top 20 genes under all drug conditions (**Table S2**)
Genes (50): ACVR2A, CDC42BPA, CDK10, CDK15, CDK3, CLK1, CSNK1A1L, DUSP12, FAM20B, FAN1, FGFR2, INPP5J, LATS2, MAP3K11, MAST1, MAST4, MTMR14, MTMR7, NTRK3, PBK, PI4K2B, PIP4K2B, PKMYT1, PLK3, PLPP5, PPP1R16B, PPP1R18, PPP1R9B, PPP3R2, PPP6R2, PPTC7, PRKD2, PTP4A3, PTPN12, PTPN2, PTPN20, RIOK3, RIPK3, RYK, SGK3, SRPK3, STK17B, STK38, SYK, TAOK3, TNK2, TSSK3, ULK1, WNK2, WNK4

Column: NIHMS1689264-supplement-3.xlsx-1_LowSel_Up-Gene
Caption: the two screens and scored within the top 20 genes under all drug conditions (**Table S2**)
Genes (49): ACVR1B, AKT3, CAMK1, CAMK4, CAMKK1, CDC42BPA, CDC42BPG, CDK10, CDK7, CSNK1A1L, DGKZ, EPHA3, FLT1, GSK3B, HIPK3, INPP4A, INPP5J, INPPL1, KSR1, LMTK3, MAP3K1, MAPK11, MAPK3, NEK11, PBK, PLK1, PLK3, PPM1H, PPP1R12A, PPP1R3C, PPP1R7, PPP1R9B, PPP6C, PPTC7, PRKX, PTPA, PTPN18, PTPN3, PTPN4, PTPRF, PTPRN, PTPRU, RNGTT, RPS6KB1, RPS6KC1, TRIM24, TSSK3, TSSK4, TXK

Column: NIHMS1689264-supplement-3.xlsx-1_LowSel_Down-Gene
Caption: the two screens and scored within the top 20 genes under all drug conditions (**Table S2**)
Genes (50): AKT3, BRAF, BUB1B, CAMK1G, CDK17, CSNK1G3, DSTYK, DUSP19, DUSP3, ERBB3, ERBB4, ERN2, FLT4, FRK, HIPK1, ITK, KDR, LATS2, LPIN1, LTK, MAP2K7, MAP3K13, MTMR8, MYO3B, NEK8, NRBP2, PASK, PIP4K2B, PIP5K1C, PLPPR2, PPP1R15A, PPP1R36, PPP2R1A, PRKAA1, PRKACA, PTPN20, PTPN22, PTPN23, PTPRH, RAF1, RIOK1, RPS6KA4, RYK, SCYL3, SSU72, STK10, STK35, TRRAP, TTK, ULK3

Column: NIHMS1689264-supplement-3.xlsx-1_HighSel_Up-Gene
Caption: the two screens and scored within the top 20 genes under all drug conditions (**Table S2**)
Genes (48): ABL1, ATM, BRD3, CAMK1, CDC7, CDK10, CDK15, CTDSP2, DCLK3, DUSP11, DUSP2, EGFR, FER, GRK2, INPP5D, INSR, KSR1, MAP2K5, MAP3K1, MAP3K9, NME1, NME7, NTRK3, PAK1, PBK, PDK1, PI4K2B, PIK3R2, PIM3, PLPPR3, PPM1B, PPM1J, PPP1CA, PPP1R12A, PPP1R18, PPP1R3D, PPP2CB, PPP2R5C, PPP6C, PRKCZ, PSKH1, PTPA, PTPRE, PTPRN, TESK1, TGFBR1, TSSK3, WNK3

Column: NIHMS1689264-supplement-3.xlsx-1_HighSel_Down-Gene
Caption: the two screens and scored within the top 20 genes under all drug conditions (**Table S2**)
Genes (49): ATM, BRD2, BRSK2, BUB1B, CAMK1G, CHEK1, DCLK1, DGKE, ERN2, INPP5A, INPP5F, INSR, KDR, MAP2K2, MAP2K5, MAP3K4, MAP3K7, MAP4K5, MAPK4, MYO3B, NEK8, NEK9, NUAK2, PEAK1, PIP5KL1, PPP1R17, PPP1R36, PPP1R7, PPP2R1A, PPP4R1, PPP6R2, PRKACA, PTPN22, PTPRJ, PTPRM, RAF1, RIOK1, RYK, SCYL3, SMG1, SRMS, SSU72, STK25, STK3, STRADB, SYNJ1, TRPM7, TRRAP, VRK1

Column: NIHMS1689264-supplement-3.xlsx-1_LowTra_Up-Gene
Caption: the two screens and scored within the top 20 genes under all drug conditions (**Table S2**)
Genes (50): ACVR1, AURKC, BTK, CDK10, CDK9, CSNK1A1L, CTDSP2, CTDSPL, DUSP29, DUSP7, DYRK4, EPHA1, GSK3B, IKBKE, MAP3K1, MAP3K11, MAP3K2, MAPK10, MAPK13, MAPK3, MAST2, MST1R, MTMR3, MTMR4, NEK11, NLK, NME7, NPR1, PI4K2A, PLPP6, PPM1F, PPM1H, PPP1R14A, PPP1R3E, PPP2R3B, PPP6C, PPP6R2, PPTC7, PRKD1, PSKH1, RIPK3, RPAP2, SBF2, SNRK, STK38L, STK40, TNIK, TRIB3, TSSK4, WNK1

Column: NIHMS1689264-supplement-3.xlsx-1_LowTra_Down-Gene
Caption: the two screens and scored within the top 20 genes under all drug conditions (**Table S2**)
Genes (50): AKT3, ATM, BUB1B, CDC14A, CDKL4, CLK2, DDR1, DSTYK, DUSP26, ERBB2, FLT3, INPP5F, ITK, LMTK1, MAP3K13, MAPK3, MAPKAPK2, MAPKAPK5, MYLK4, NEK8, OCRL, PDK3, PDK4, PI4K2A, PI4K2B, PI4KB, PIP4K2B, PIP5KL1, PLPPR2, PPM1D, PPP1R14D, PPP1R26, PPP1R36, PPP1R42, PPP1R7, PPP6R1, PRKACB, PTP4A1, PTPN23, PTPN7, RAF1, RIOK2, SSU72, STRN4, TGFBR2, TNIK, TRIO, TRRAP, VPS29, VRK1

Column: NIHMS1689264-supplement-3.xlsx-1_HighTra_Up-Gene
Caption: the two screens and scored within the top 20 genes under all drug conditions (**Table S2**)
Genes (50): ACVR1, BRD4, BRDT, CAMK2A, CDC42BPG, CDC7, CDKL1, COQ8A, CSK, CTDSP2, DDR2, DUSP11, DUSP15, DUSP7, DYRK4, EPHB6, FAN1, INPP4A, IRAK3, IRAK4, MAP2K1, MAP3K9, MAST1, MAST2, MKNK2, MLKL, MUSK, PBK, PIK3C2A, PIK3C3, PLPPR3, PPP1R12A, PPP1R14A, PPP1R17, PPP2R5C, PPP3R1, PPP6C, PPTC7, PRKCE, PSKH1, PTK2B, PTPN3, PTPRJ, PTPRN, RNGTT, SCYL1, SMG1, STK40, TSSK3, WNK3

Column: NIHMS1689264-supplement-3.xlsx-1_HighTra_Down-Gene
Caption: the two screens and scored within the top 20 genes under all drug conditions (**Table S2**)
Genes (50): BPNT1, CDCA2, CTDNEP1, CTDSP1, DSTYK, DUSP19, DUSP26, DUSP3, DYRK2, FAN1, FIG4, INPP5E, INPP5F, LIMK1, MAP3K13, MAP3K19, MAP3K4, MAPK1, MAST3, MTMR11, NME3, OBSCN, PDK2, PIK3R1, PIK3R4, PIP4K2A, PKN2, PLPP3, PLPPR2, PLPPR4, PPM1D, PPM1E, PPP1R14D, PPP1R7, PPP1R9A, PPP5C, PRKCD, PTP4A1, PTPN1, PTPN23, PTPN9, RNGTT, SMG1, SPHK1, STK35, SYNJ1, TGFBR2, TRIO, ULK3, YES1

Column: NIHMS1689264-supplement-3.xlsx-2_NoDrug_Up-Gene
Caption: the two screens and scored within the top 20 genes under all drug conditions (**Table S2**)
Genes (49): AURKC, CDC14B, CDK3, CERK, CLK1, CSNK1A1L, CTDSPL2, DUSP12, EPHA5, FGFR1, INPP4B, INPP5J, MAP3K11, MAP3K13, MAST1, MAST4, MTMR10, MTMR14, MTMR2, MTMR7, NME4, PI4KB, PIK3C2G, PKDCC, PLPPR4, PPM1B, PPM1E, PPP1R16A, PPP1R3D, PPP1R7, PPP3CB, PPP3CC, PPP3R2, PPP4R2, PPTC7, PTP4A3, PTPN12, PTPN2, PTPRK, PTPRN, PTPRU, RIPK3, RPAP2, SACM1L, SBK1, SGPP1, TEK, TNK2, VRK1

Column: NIHMS1689264-supplement-3.xlsx-2_NoDrug_Down-Gene
Caption: the two screens and scored within the top 20 genes under all drug conditions (**Table S2**)
Genes (50): ACVR1B, ACVRL1, BMP2K, BRAF, BUB1B, CAMK1G, CAMKV, CDC42BPA, CILK1, EPHB4, ERBB2, ERBB3, ERN2, FLT3, FRK, LTK, MAP3K13, MKNK1, MTOR, NME6, NTRK1, PDK2, PIK3C2B, PIK3R4, PIP4K2A, PLK1, PPP1R15A, PPP1R17, PPP1R36, PPP1R7, PPP1R8, PPP2R1A, PPP5C, PPP6R2, PRKACA, PRKACB, PRKDC, PTP4A1, PTPN22, RIOK2, RIPK3, RYK, SBF2, SMG1, SSU72, STK31, STRADB, TGFBR1, TRRAP, WNK3

Column: NIHMS1689264-supplement-3.xlsx-2_LowSel_Up-Gene
Caption: the two screens and scored within the top 20 genes under all drug conditions (**Table S2**)
Genes (49): ACP1, AURKC, BRDT, CDC42BPA, CDK10, CDK3, CERK, CERKL, DAPK2, DUSP11, DUSP23, DUSP6, GSK3A, INPP4A, INPP4B, INPP5E, INPP5J, KDR, LPIN2, MAP3K14, MAST1, MTMR10, NTRK3, PBK, PI4K2A, PI4K2B, PIK3R2, PLPP5, PLPPR3, PPM1H, PPP1R12A, PPP1R13L, PPP1R16B, PPP1R3D, PPP2CA, PPP6C, PPP6R2, PPTC7, PRAG1, PRKCH, PRKD2, PTP4A3, PTPA, PTPRG, RIPK3, RPAP2, RPS6KB1, STK38L, TSSK3

Column: NIHMS1689264-supplement-3.xlsx-2_LowSel_Down-Gene
Caption: the two screens and scored within the top 20 genes under all drug conditions (**Table S2**)
Genes (50): BMP2K, BRAF, BUB1B, CAMK1G, CDK6, CHEK1, CILK1, CLK2, DSTYK, ERBB3, FRK, GRK3, GRK4, GRK5, GUCY2D, HIPK2, ITK, KDR, LTK, MAP3K19, MTOR, MYO3B, NME6, NRBP1, PASK, PDPK1, PIP4K2A, PLPPR2, PPP1R15A, PPP1R17, PPP1R8, PRKACA, PRKACB, PRKACG, PRKCE, PRKDC, PRKG1, PTPN23, PTPN9, PTPRZ1, SBF2, SCYL3, SMG1, SRPK1, SSU72, STK33, TRRAP, TSSK2, TXK, WEE1

Column: NIHMS1689264-supplement-3.xlsx-2_HighSel_Up-Gene
Caption: the two screens and scored within the top 20 genes under all drug conditions (**Table S2**)
Genes (49): ACVR1B, BRDT, BTK, CDC42BPA, CDK10, CERK, DUSP29, DUSP7, EGFR, IKBKE, INPP4A, INPP4B, INPP5D, JAK2, MAP3K11, MAP3K14, MAPK13, MAPK15, MAST1, MTMR10, MTMR4, NME6, NTRK3, PIK3CG, PIK3R2, PIP5K1A, PLPP5, PLPPR3, PPM1A, PPM1H, PPM1J, PPP1R12A, PPP1R18, PPP1R3G, PPP2R5C, PPP6C, PRKCH, PTPRN, PXK, RNGTT, RPAP2, RPS6KB2, SGPP2, STK35, STK40, TAF1, TBK1, TNIK, WNK2

Column: NIHMS1689264-supplement-3.xlsx-2_HighSel_Down-Gene
Caption: the two screens and scored within the top 20 genes under all drug conditions (**Table S2**)
Genes (50): ABL1, ABL2, AKT3, ALPK2, AURKA, BMPR2, BRAF, CAMK1G, CDK8, CHEK1, CILK1, CLK2, CSNK2A1, DUSP3, EPHB1, HCK, HIPK1, INPP5B, INSR, ITK, LPIN1, MAP3K12, MAP3K7, MARK1, MTMR8, MTOR, NEK3, NEK8, NME6, NUAK2, PIK3R4, PIP5K1C, PKN1, PLPPR2, PPP1R14D, PPP1R36, PPP1R7, PRKACA, PRKACG, PTPN9, PTPRG, PTPRO, PTPRZ1, SCYL3, SIK2, SMG1, STK31, TAOK3, TPTE, TRIO

Column: NIHMS1689264-supplement-3.xlsx-2_LowTra_Up-Gene
Caption: the two screens and scored within the top 20 genes under all drug conditions (**Table S2**)
Genes (49): AURKC, BMX, CAMK1G, CAMKK1, CDC14B, CDC7, CDK10, CDK3, CSNK1A1L, DUSP14, DUSP6, INPP4A, INPP4B, INPP5E, INPP5J, KSR1, MAPK15, MAPK8, MAST1, MTMR10, MTMR7, PIK3R2, PIP5KL1, PLPP5, PLPPR3, PPM1A, PPM1B, PPM1H, PPP1R11, PPP1R12A, PPP1R16B, PPP1R18, PPP1R3D, PPP1R3E, PPP6C, PPP6R2, PPTC7, PTK2B, PTP4A3, PTPN2, PTPN20, PTPRF, RIPK3, RPAP2, STK33, STK38, TAOK3, TGFBR2, TPTE2

Column: NIHMS1689264-supplement-3.xlsx-2_LowTra_Down-Gene
Caption: the two screens and scored within the top 20 genes under all drug conditions (**Table S2**)
Genes (50): AURKA, BLK, BMPR1A, BMPR1B, BMPR2, BUB1B, CAMK1G, CAMKV, CDC42BPA, CHEK1, CLK2, CTDSPL2, DUSP21, ERBB3, ERN2, FES, FLT3, FRK, INSR, ITK, LMTK1, MARK1, MTMR8, MTOR, NRBP1, NRBP2, NTRK1, NTRK3, PASK, PI4KB, PIK3R4, PIP4K2A, PIP5K1C, PKN3, PPP1R15A, PPP1R36, PRKACA, PRKACB, PRKDC, PTPN23, PTPN9, PTPRZ1, SMG1, SRPK3, SSU72, STRADB, TRRAP, WEE1, WNK1, WNK3

Column: NIHMS1689264-supplement-3.xlsx-2_HighTra_Up-Gene
Caption: the two screens and scored within the top 20 genes under all drug conditions (**Table S2**)
Genes (50): ACP1, CAMK4, CAMKK1, CASK, CDC7, CDK10, CERKL, DUSP11, DUSP14, DUSP2, DUSP7, HASPIN, INPP4A, INPP4B, INPP5J, JAK2, MAST2, MAST4, MTMR4, MTMR7, NTRK3, PBK, PI4K2B, PLPP5, PLPP6, PLPPR3, PPM1B, PPM1H, PPP1R12A, PPP1R13L, PPP1R18, PPP1R3E, PPP1R9B, PPP4C, PPP6C, PPP6R2, PPTC7, PRKD2, PSKH1, PTP4A3, PTPA, RNGTT, RPAP2, RPS6KA4, STRN3, TEC, TGFBR2, TNIK, TSSK3, WNK2

Column: NIHMS1689264-supplement-3.xlsx-2_HighTra_Down-Gene
Caption: the two screens and scored within the top 20 genes under all drug conditions (**Table S2**)
Genes (50): BPNT1, BUB1B, CAMK1G, CDKL5, CHEK1, CILK1, CSNK1G3, DSTYK, EIF2AK4, EPHB6, ERBB2, ERBB3, ERN2, FLT3, FRK, GRK4, HUNK, ITK, LTK, MAP2K2, MAP3K4, MAP4K5, MARK1, MATK, MTMR8, MYO3B, NPR2, NRBP1, NTRK1, PIK3C2A, PIP4K2A, PPP1R14D, PPP1R17, PPP1R36, PRKAA1, PRKACA, PRKACB, PRKCE, PRKDC, PTPN9, PTPRD, RIOK2, SBF2, SMG1, SRC, SRPK3, TRIO, TRRAP, VRK1, WEE1
